Source: Rummagene, which extracts columns of genes from supplementary tables. Genes are given as human symbols even where the study used another organism, and not in the table's order.

Genes (5): ATP5PF, F2, F3, F5, F7
Column: entropy-23-01599.nxml--Functions
Caption: tests are applied, namely the Wilcoxon rand sum test. As can be found in **Table 6**  Wilcoxon rank comparison of algorithms (h= 1 represents significant difference)p-ValveF1F2F3F4F5F6F7

Paper: PMC8700562
